Paper: PMC3392539
Gene lists read by software from the paper's tables and supplementary files (Rummagene). Names were converted to human gene symbols, whatever the organism studied; row order is not kept.

Column: v1.xml-Table_1-Symbol
Genes (103): ABCD3, ACADVL, ALB, ALCAM, ALDH1A1, AMPD3, ANXA5, APOO, ARHGDIA, ARRB1, ATP5IF1, CACNA1B, CAPN2, CCT4, CCT7, CCT8, CHAT, CLCN6, CLTC, CNIH3, COPS4, COPS6, COTL1, CRAT, CROCC, CTBP1, CYB5B, DCTN2, DOCK3, ECPAS, EFR3A, EIF3E, EXOC1, FECH, FXN, GFAP, GLOD4, GLRX5, GSN, HARS2, HSPA4L, HTRA2, HYCC2, ICA1, ILDR2, INPP1, ISLR2, KIF21A, LSAMP, LXN, MAPRE2, MARK4, MPP3, MPST, NCDN, NCKIPSD, NDRG3, NDUFAB1, NUDT2, OSBP, OXNAD1, PAFAH1B2, PAICS, PALM, PCCA, PDE1A, PGAM5, PGD, PGRMC1, PHGDH, PITPNM2, PPM1H, PRDX6, PSMA4, PSMB2, PSMB3, PSMC5, PSMD11, PSMD13, PTK2B, RAB21, RABGGTA, SCARB2, SCN2B, SH3GL1, SH3GLB2, SLC12A9, SLC1A3, SLC22A4, SLC25A51, SLC2A1, SLC4A10, SNX4, SYT12, TJP2, TLN2, TRHDE, UNC13A, USP14, VIM, VPS50, VTI1B, ZFPL1
